Source: Rummagene, which extracts columns of genes from supplementary tables. Genes are given as human symbols even where the study used another organism, and not in the table's order.

Genes (1312): AAMP ABCC3 ABCE1 ABHD3 ABHD5 ABI3 ABRACL ACAA1 ACAP1 ACSF2 ACTB ACTG1 ACTR3 ADA ADAM15 ADAM28 ADAMTS2 ADAR ADGRE1 ADGRE2 ADGRE5 ADISSP ADK ADRM1 AFF3 AGA AGPAT3 AGTRAP AHR AIF1 AIG1 AKR7A2 ALCAM ALDH16A1 ALDH1A1 ALDH2 ALDOA AMPD2 ANG ANXA2 ANXA4 ANXA5 ANXA6 AOAH AP1M1 AP1S2 AP2A1 AP5B1 APEX1 APH1A APH1B APLP2 APOBEC3A APOBEC3C APOBEC3G APOL6 APRT ARAP2 ARF5 ARGLU1 ARHGAP26 ARHGAP5 ARHGDIB ARHGEF1 ARHGEF18 ARL4C ARL5A ARL6IP4 ARL6IP5 ARMCX6 ARPC2 ARPC3 ARPC4 ARPC5 ARRB1 ASAH1 ASF1A ASPHD2 ATG3 ATP1A1 ATP1B1 ATP1B3 ATP2B1 ATP5F1A ATP5F1B ATP5F1C ATP5MC1 ATP5MC3 ATP5MF ATP5MJ ATP5PF ATP6V0C ATR ATXN10 B2M BACC1 BANF1 BASP1 BATF3 BCL11A BCL2A1 BCL7A BEX4 BID BIN1 BIN2 BIRC3 BLOC1S1 BLVRA BLVRB BNIP3L BRK1 BTF3 BTG1 BTG2 BTK BTN3A2 BUD23 BZW2 C11orf21 C12orf57 C12orf75 C18orf32 C19orf33 C1GALT1 C1QA C1QBP C1orf162 C1orf56 C2CD5 C3AR1 C5AR1 C9orf78 CACNA2D3 CACUL1 CACYBP CALHM2 CALHM6 CALM1 CALM2 CALML4 CALR CAMK1 CAP1 CAPZB CARD16 CARS2 CASP1 CASP5 CAVIN2 CBL CCDC112 CCDC12 CCDC144A CCDC50 CCDC6 CCDC69 CCDC88A CCDC88C CCDC90B CCL5 CCM2 CCNB1IP1 CCND2 CCND3 CCNL1 CCR2 CCT2 CCT3 CCT5 CCT7 CCT8 CD14 CD163 CD1C CD1E CD2 CD200R1 CD300A CD300LF CD36 CD37 CD4 CD44 CD47 CD48 CD52 CD53 CD55 CD63 CD68 CD74 CD79B CD81 CD93 CDA CDC42 CDC42EP2 CDC42EP4 CDC42SE2 CDH23 CDIP1 CDK2AP1 CDK2AP2 CDK6 CDKN1C CDKN2D CEACAM3 CEBPA CEBPB CELF2 CEP15 CEP83 CEPT1 CERK CFD CFL1 CHCHD10 CHD9 CHLSN CHMP5 CHST12 CHST15 CHST2 CHST7 CIAO2B CIB1 CIITA CIMAP1B CIRBP CISD1 CISD3 CKB CKS1B CLEC10A CLEC12A CLEC2B CLEC4E CLIC2 CLN5 CLNS1A CMTM2 CMTM6 CNIH4 COL9A2 COMMD7 CORO1A CORO1B COTL1 COX17 COX20 COX5A COX6A1 COX6C COX7A2 COXFA4 CPVL CR1 CREG1 CRIP1 CRISPLD2 CRTAP CSF1R CSF3R CSK CSNK1G2 CST3 CSTB CTNNBL1 CTSB CTSC CTSL CTSZ CUX1 CX3CR1 CXCL16 CXCR4 CYB5R3 CYBB CYCS CYFIP2 CYP1B1 CYRIA CYRIB CYTH4 CYTIP DAZAP2 DBI DBNL DCAF15 DCLRE1C DCTN3 DCTPP1 DDOST DDX17 DDX24 DDX5 DECR1 DEDD2 DEGS1 DELE1 DENND10 DEPTOR DGUOK DHRS9 DMXL2 DNAJA1 DNAJB2 DNAJB6 DNAJC15 DNASE2 DNPH1 DOCK10 DOCK2 DOCK5 DOK2 DPYD DRAP1 DST DSTN DTNA DUSP23 DUSP5 DYNC1LI1 EEF1A1 EEF1B2 EEF1E1 EEF1G EGR1 EHBP1L1 EHD1 EI24 EIF2AK2 EIF2AK4 EIF3D EIF3F EIF3J EIF3K EIF3L EIF3M EIF4A1 EIF4A2 EIF5A EML4 EMP3 ENHO ENO1 ENSA ENY2 EPB41L2 EPB41L3 EPN1 EPS8 EPSTI1 ERGIC1 ERICH1 ERP44 ETS2 EVI2A EVL EXOSC1 EZR F13A1 FABP5 FAM110A FAM117B FAM162A FAM32A FAM89B FASTKD4 FBL FBP1 FCER1A FCER1G FCGR2B FCGR3A FCGRT FCN1 FGD2 FGL2 FGR FIBP FKBP1A FKBP5 FLT3 FLT3LG FMNL2 FN1 FNIP2 FOSB FOXP1 FPR1 FRAT2 FTH1 FTL FZD1 GABARAPL2 GAPDH GAS6 GASK1B GBP1 GBP2 GBP4 GBP5 GCC2 GCH1 GCLC GDI2 GFOD1 GIPR GLIPR2 GLO1 GLT8D1 GNAI2 GNAI3 GNAS GNG11 GNG2 GNG5 GNS GOSR2 GP1BB GPAT3 GPBAR1 GPR137B GPR155 GPR183 GPRIN3 GPX4 GRHPR GRINA GRIP1 GRK2 GRK3 GRK6 GRN GSN GSTK1 GSTP1 GUCY1A1 GYPC H1-10 H1-2 H1-3 H1-4 H2AC6 H2AZ1 HAGH HAVCR2 HAX1 HBA2 HBB HCAR3 HCK HDAC1 HDAC9 HEBP2 HEG1 HERC1 HES1 HES4 HHEX HIGD2A HINT1 HIP1 HK1 HK3 HLA-B HLA-C HLA-DMA HLA-DMB HLA-DOA HLA-DPA1 HLA-DPB1 HLA-DQA1 HLA-DQA2 HLA-DQB1 HLA-DRA HLA-DRB1 HLA-DRB5 HLA-E HLA-F HMGA1 HMGN1 HMGN2 HMOX1 HNRNPA1 HNRNPDL HOMER2 HOMER3 HPS5 HSBP1 HSH2D HSP90AA1 HSP90AB1 HSP90B1 HSPA1A HSPA8 HSPB1 HSPD1 HSPE1 HSPH1 HYCC1 ICAM2 ICAM3 ICAM4 ID2 IDH2 IDI1 IER3 IER5 IFI16 IFI30 IFI35 IFI44 IFI44L IFI6 IFIT1 IFIT2 IFIT3 IFITM2 IFITM3 IFNAR2 IFT20 IGFBP2 IGFBP7 IGFLR1 IKZF1 IL13RA1 IL16 IL17RA IL18 IL18R1 IL1R2 IL21R IL3RA ILF2 IMPDH2 INPP4A INSIG1 IRAG1 IRAK3 IRF1 IRF4 IRF7 IRF8 IRF9 IRS2 ISG15 ITGA4 ITGAL ITGAM ITGAX ITGB1 ITGB7 ITM2C ITSN2 IVD JAK1 JAML JPT1 JUN JUNB JUND KCNE3 KCNK6 KCNMB1 KDM1B KIAA0319L KLF2 KLF3 KLF4 KRAS L1TD1 L3MBTL3 LAP3 LAPTM5 LCP2 LDHA LDHB LFNG LGALS1 LGALS2 LGALS9 LILRA1 LILRA5 LILRB1 LILRB2 LIMD1 LIMD2 LIMS1 LITAF LMNA LMO2 LNPEP LPCAT2 LRRC25 LRRFIP1 LRRK2 LSM4 LSM5 LSM6 LSP1 LST1 LTA4H LTB LTC4S LY6E LY75 LY86 LYL1 LYN LYNX1 LYPD2 LYRM4 LYSMD2 LYST LYZ M6PR MACF1 MACROH2A1 MAFB MAFG MAGED2 MAGEF1 MAGOH MAP2K3 MAP3K1 MAP3K13 MAP3K7CL MAP3K8 MAP4 MAP4K1 MAP4K2 MAPKAPK3 MARCKS MARCKSL1 MAT2A MAX MBD2 MCEMP1 MCL1 MCOLN1 MCRIP1 MDH1 MDH2 MED10 MED11 MEGF9 METRNL MFSD12 MGLL MGST1 MGST2 MICAL1 MIDN MIEN1 MIF MIS18BP1 MLEC MLX MMP24OS MOB2 MPC1 MPC2 MPDU1 MPEG1 MPLKIP MRAS MRPL11 MRPL18 MRPL3 MRPL4 MRPS15 MRPS18B MRPS24 MS4A4A MS4A7 MSN MT-ND1 MT-ND2 MT-ND4L MT-ND5 MT2A MTFMT MTHFS MTPN MTSS1 MX1 MX2 MXD3 MXD4 MYD88 MYDGF MYL12A MYL12B MYL6 MYO1G MYOF MZT2A MZT2B NAAA NACA NAMPT NAP1L1 NAV1 NBDY NCF1 NCF2 NCOA2 NCOA4 NDFIP1 NDRG2 NDUFA1 NDUFA12 NDUFA5 NDUFA6 NDUFAF3 NDUFB4 NDUFS8 NDUFV1 NDUFV2 NECAP2 NEDD9 NENF NEURL1 NFATC2 NFKBIZ NHERF1 NHP2 NIN NIPSNAP3A NKG7 NKTR NME1 NME2 NOP53 NOPCHAP1 NPC2 NPL NPM1 NR4A1 NREP NRG1 NRGN NT5C NUB1 NUCKS1 NUCLEOLIN NUP214 NUP42 NUP50 OAS1 OAS2 OAS3 OAZ2 OFD1 OLA1 OLIG1 OST4 OSTC OSTF1 P2RX1 P2RY13 P2RY14 P2RY6 PADI4 PAG1 PAIP2 PAK1 PAPSS2 PARK7 PARP1 PARP14 PARP9 PCGF5 PDCD5 PDCL3 PDIA3 PDK4 PDLIM1 PDLIM5 PEA15 PEBP1 PECAM1 PET100 PF4 PFDN1 PFDN2 PFKL PFN1 PGAM1 PGK1 PHACTR1 PHB1 PHB2 PHETA1 PHF19 PHTF2 PID1 PIK3AP1 PIK3CG PILRA PITPNM1 PKIB PKM PKN1 PLAAT4 PLAC8 PLAGL2 PLAUR PLBD1 PLD3 PLD4 PLEK PLEKHO2 PLIN2 PLP2 PLSCR1 PMVK PNN POLD4 POLR2J3 POLR2K POMP PON2 POU2F2 PPA1 PPBP PPCDC PPDPF PPHLN1 PPIA PPIB PPM1F PPM1G PPM1L PPM1N PPP1CA PPP1CB PPP1R14A PPP1R14B PPP1R17 PPP1R7 PRADC1 PRAM1 PRCP PRDX1 PRDX2 PRDX4 PRDX5 PRELID1 PRKACA PRKCA PRMT2 PRPF19 PRR5 PRR5L PSAP PSEN1 PSMA4 PSMB8 PSMB9 PSMC4 PSME1 PSME2 PSTPIP2 PTGDR2 PTGER4 PTGES3 PTMA PTMS PTP4A2 PTP4A3 PTPN1 PTPN18 PTPN6 PTPRC PTPRE PTRHD1 PUF60 PWWP2B PYCARD QPCT RAB10 RAB27A RAB29 RAB37 RAB5IF RAB7A RAB8A RABEP1 RABGAP1L RAC2 RACK1 RALB RALY RAN RANBP1 RAP1B RAP1GAP2 RAPGEF1 RARA RASAL3 RASGEF1B RASGRP2 RASSF5 RBBP7 RBBP8 RBCK1 RBIS RBM38 RBP7 RBPJ RBX1 REL RELT REPIN1 REPS1 RESF1 REST RFK RFLNB RFTN1 RGS10 RGS12 RGS18 RGS19 RGS2 RHOA RHOB RHOC RHOF RHOG RIN1 RIN3 RIOK3 RMC1 RNASE2 RNASE4 RNASE6 RNASET2 RNF126 RNF141 RNF144B RNF149 RNF213 RNH1 RPA2 RPL10 RPL10A RPL11 RPL12 RPL13 RPL13A RPL14 RPL15 RPL17 RPL18 RPL18A RPL19 RPL21 RPL22 RPL23A RPL24 RPL26 RPL27 RPL27A RPL28 RPL29 RPL3 RPL30 RPL31 RPL32 RPL35 RPL35A RPL36 RPL36A RPL37 RPL37A RPL4 RPL41 RPL5 RPL6 RPL7A RPL8 RPL9 RPLP0 RPLP1 RPLP2 RPS10 RPS11 RPS12 RPS13 RPS14 RPS15 RPS15A RPS16 RPS18 RPS19 RPS2 RPS20 RPS21 RPS23 RPS24 RPS25 RPS26 RPS27 RPS27A RPS27L RPS29 RPS3 RPS3A RPS4X RPS4Y1 RPS5 RPS6 RPS7 RPS8 RPS9 RPSA RRAS RTN1 RTN3 RUFY3 RUNX2 RUNX3 RYBP S100A10 S100A11 S100A12 S100A4 S100A6 S100A8 S100A9 S1PR4 SAMD9 SAMD9L SAMHD1 SAMSN1 SAP18 SARAF SAT1 SAXO6 SCIMP SCLT1 SCNM1 SCO2 SCRN1 SDCBP SDHB SEC14L1 SECTM1 SELENOK SELENOW SELL SELPLG SEMA4A SEMA4D SEPTIN6 SEPTIN9 SERBP1 SERPINA1 SERPINF1 SET SETBP1 SFMBT2 SFT2D2 SGPP1 SH2B2 SH2D1B SH2D3C SH3BGRL SH3BGRL3 SH3BP1 SH3BP2 SH3BP5 SIDT2 SIGLEC10 SINHCAF SKIL SLAMF7 SLAMF8 SLC11A1 SLC1A5 SLC25A3 SLC25A5 SLC25A6 SLC2A6 SLC31A2 SLC38A1 SLC39A10 SLC44A2 SLC9A7 SLFN5 SLU7 SMAD1 SMAP2 SMC2 SMDT1 SMIM26 SNAP29 SNAPC3 SNED1 SNN SNRNP25 SNRPB SNRPD1 SNRPD2 SNRPF SNRPG SNX18 SNX2 SNX3 SNX5 SNX9 SOD1 SORL1 SP110 SPATA6 SPATS2L SPG11 SPI1 SPINT2 SPN SPNS3 SPRED1 SRBD1 SRD5A3 SRGAP2B SRI SRSF3 SRSF5 SRSF7 SSBP4 SSNA1 ST13 ST3GAL5 ST6GAL1 STAT1 STAT2 STIM2 STK10 STK17B STK32C STK38L STK40 STX10 STX11 STXBP2 SUB1 SULT1A1 SUMF2 SUMO1 SUMO2 SVIL SWAP70 SYNGR2 SYTL1 TADA3 TAF10 TAF15 TAGLN TAGLN2 TALDO1 TAOK3 TATDN3 TBC1D1 TBC1D10A TBC1D10C TBC1D22A TBC1D8 TBCB TBCD TBXAS1 TCF4 TCF7L2 TCIRG1 TCN2 TCP1 TCTN3 TES TESC THBS1 THEM4 TIMP1 TLE5 TLR2 TMA16 TMBIM4 TMC6 TMEM109 TMEM123 TMEM134 TMEM14C TMEM156 TMEM176B TMEM179B TMEM243 TMEM273 TMEM9B TMPO TMSB10 TMSB4X TMTC1 TNF TNFAIP2 TNFRSF14 TNFRSF1B TNFRSF8 TNFSF10 TNFSF13B TNIP2 TNNI2 TOMM6 TPI1 TPM3 TPMT TPPP3 TPR TRANK1 TREM1 TRIM14 TRIM8 TRPV2 TSC22D3 TSHZ1 TSPAN14 TSPAN33 TSPO TSTD1 TTC9 TUBA1A TUBA1B TUBA4A TUBB TUBB1 TUFM TUT7 TYMP U2SURP UBASH3B UBB UBC UBE2A UBE2L3 UBE2L6 UBE2N UBE2R2 UBE2V2 UBXN1 UCP2 UFC1 UHMK1 UNC119 UNC93B1 UPK3A UQCRB USP15 UTRN UVRAG UXT VAMP5 VASH1 VASP VAV1 VCAN VDAC1 VEGFB VIM VMA22 VMO1 VMP1 VNN2 VOPP1 VPS13C VPS29 VPS35 VPS53 VSIG4 VSIR WARS1 WASF2 WASHC3 WDFY4 WDR1 WDR11 WDR33 WIPF1 WSB1 XAF1 YBX1 YIF1A YIF1B YME1L1 YPEL2 YWHAE YWHAH ZBTB16 ZBTB4 ZBTB7A ZC2HC1A ZFAND5 ZFAND6 ZFP36 ZFP36L1 ZFP36L2 ZNF217 ZNF366 ZNF641 ZNF703 ZNF706
Column: Table_4.xlsx-Sheet1-Table_S4_Marker_genes_of_myeloid_subsets_identified_by_scRNA-seq
Caption: subset (inflammatory monocytes) expressed a high level of S100A8, S100A9, and S100A12 (Figures 2C–E, **Supplementary Table 4**)  Click here for additional data file

Genes (695): AAK1 ABHD17A ABI2 ABI3 ABRACL ACP5 ACTB ACTG1 ACTN4 ADGRE5 ADGRG1 ADK AFF3 AGO3 AGPAT5 AGTRAP AHNAK AIDA AIF1 AIM2 AKNA ALOX5 ALOX5AP ANP32A ANTKMT ANXA1 ANXA2 ANXA5 APBB1IP APLP2 APMAP APOBEC3G APOL6 APRT AQP3 ARHGAP24 ARHGAP30 ARHGEF3 ARID5B ARL11 ARL4C ARPC2 ARPC5L ARRB2 ATP10D ATP1A1 ATP2B1 ATP2B4 ATP5MC3 B2M BACH2 BCL11A BCL11B BCL7A BEND5 BIN2 BIRC3 BIRC6 BLK BLOC1S2 BSG BTG1 BTLA BTN3A2 BTNL9 C12orf57 C12orf75 C1orf162 C1orf21 C1orf56 CALHM6 CALM1 CALM2 CAMK2D CANX CAP1 CAPG CAPN2 CARD16 CCDC107 CCDC167 CCDC32 CCDC50 CCDC66 CCDC69 CCDC85B CCDC88C CCL4 CCL4L2 CCL5 CCND2 CCND3 CCNG2 CCR6 CCR7 CCSER2 CD19 CD1C CD2 CD22 CD226 CD24 CD247 CD27 CD300A CD320 CD37 CD3D CD3E CD3G CD40 CD44 CD55 CD6 CD63 CD7 CD72 CD74 CD79A CD79B CD82 CD84 CD86 CD8A CD8B CD96 CD99 CDC42EP3 CDCA7L CDK6 CELF2 CEMIP2 CEP78 CFL1 CFLAR CHCHD10 CHD3 CHI3L2 CHMP7 CHST12 CISD3 CKLF CLEC2B CLEC2D CLIC1 CLIC3 CLMB CMC1 CMTM3 CMTM6 COA1 COBLL1 COCH COL19A1 COL4A4 COMT CORO1B CORO7 COTL1 COXFA4 CPNE5 CRIP1 CRIP2 CST3 CST7 CTSC CTSD CTSH CTSW CX3CR1 CXCR4 CYB561A3 CYB5A CYTIP DAAM1 DBI DDIT4 DEGS1 DEK DENND2D DGKD DGKZ DHRS7 DIAPH1 DIP2A DNAJC1 DNMT1 DOK2 DRAP1 DSTN DYNC1H1 DYNLL1 EAF2 EEF1A1 EEIG1 EFHD2 EHD1 EID1 EIF4A1 ELOB EMB ENO1 ERP44 ETS1 EVI2B EVL EZR FADS3 FAM177B FAM3C FAM89B FCER1G FCER2 FCGR2B FCGR3A FCMR FCRL1 FCRL2 FCRL3 FCRL6 FCRLA FGFBP2 FKBP11 FKBP5 FLNA FLT3LG FMNL1 FOXN3 FOXO1 FOXP1 FXYD1 FYB1 FYN GAPDH GAPT GBP1 GBP2 GBP5 GCC2 GET3 GIMAP1 GIMAP2 GIMAP4 GIMAP5 GIMAP6 GIMAP7 GLIPR1 GLIPR2 GMFG GNG2 GNLY GNPTAB GPR183 GPR65 GRN GRSF1 GSTK1 GSTP1 GUK1 GYPC GZMA GZMB GZMH GZMM H1-10 HCST HDAC9 HHEX HIGD2A HIPK2 HLA-A HLA-B HLA-C HLA-DMA HLA-DMB HLA-DOA HLA-DOB HLA-DQA1 HLA-DQB1 HLA-DRA HLA-DRB1 HLA-DRB5 HMGN3 HNRNPUL1 HOMER3 HOPX HSP90AA1 HSP90B1 HSPA8 HVCN1 ICAM2 ID2 ID3 IDH2 IFI6 IFITM1 IFITM2 IFNGR1 IFT57 IL10RA IL2RB IL32 IL4R IL7R INPP4A INTS6 IPCEF1 IQGAP1 IQGAP2 IRF1 ISG15 ITGAL ITGB1 ITGB2 ITK ITM2A ITM2B ITM2C ITPR1 JARID2 JCHAIN JPT1 JUN KANSL1 KCNAB2 KCNN4 KDM5A KIAA0040 KLF3 KLF6 KLRB1 KLRD1 KLRF1 KLRG1 KLRK1 KRTCAP2 KYNU LAIR1 LAPTM5 LAT LAT2 LBH LCK LCP1 LCP2 LDHA LDHB LEPROTL1 LGALS1 LGALS9 LIMD2 LIME1 LITAF LLGL2 LPIN2 LRRFIP1 LST1 LTA4H LTB LY6E LYAR LYN LYPLAL1 MACF1 MACROD2 MACROH2A1 MAPK1 MAPKAPK3 MARCKS MATK MBP MDM4 MEF2C METTL8 MGAT4A MGST3 MICAL3 MICU2 MIDN MLLT6 MS4A1 MSN MT-CO1 MT1X MT2A MTDH MTPN MTSS1 MXRA7 MYADM MYBL1 MYH9 MYL12A MYL12B MYL6 MYLIP MYO1F MYO1G N4BP1 NCF1 NCK2 NCOA7 NCOR2 NDFIP1 NDUFB4 NDUFB7 NDUFS6 NHERF1 NIBAN3 NICOL1 NKG7 NME2 NOSIP NOTCH1 NSD3 NUCB2 NUDT4 OAS1 OPTN ORAI2 OSTC OSTF1 OTUD1 P2RX5 PAPOLA PARP14 PARP8 PAX5 PAXX PBXIP1 PCDH9 PCM1 PDE4D PDIA3 PFN1 PHACTR1 PHF21A PIK3IP1 PIM1 PIP4K2A PITPNC1 PKIG PKM PLAAT4 PLAC8 PLD4 PLEK PLEKHA1 PLEKHA2 PLEKHF1 PLP2 PLPP5 PMEPA1 PNOC POFUT4 POLD4 POU2AF1 PPIB PPP1R18 PPP2R2B PPP2R5C PRDM1 PREX1 PRF1 PRKACB PRKCH PRMT2 PRPF38B PRR5 PRR5L PSMA5 PSMB9 PSMC6 PSME2 PTGDR PTGER4 PTMS PTPN4 PTPN7 PTPRC PTPRE PYHIN1 RAB27A RAB30 RAC1 RALGDS RALGPS2 RAP1B RAP2B RASAL3 RASGRP1 RASSF1 RASSF5 RASSF6 RBL2 RBM38 RBMS1 RCSD1 REL RERE RGCC RGS10 RHOH RIC3 RIF1 RILPL2 RNASE6 RNF125 RNF13 RNF130 RNF166 RNF167 RNF213 RNH1 RORA RP9 RPAIN RPL18A RPL27A RPL36AL RPLP1 RPS14 RPS19 RPS26 RRAS2 RUBCNL RUNX3 S100A10 S100A11 S100A4 S100A6 S100A9 S1PR5 SAMD3 SAMHD1 SAR1A SARAF SASH3 SATB1 SCIMP SCML4 SEC61B SEC61G SEC62 SELENOF SELENOH SELENOW SELL SELPLG SEM1 SERPINB1 SERPINB6 SFXN1 SGSM3 SH2D1A SH2D2A SH3BGRL3 SH3BP5 SH3KBP1 SIAH2 SIGIRR SINHCAF SIPA1L1 SIT1 SKAP1 SLA SLC20A1 SLC25A6 SLC2A4RG SLC38A1 SLC50A1 SLC75A1 SLFN12L SLFN5 SMARCB1 SMC4 SMIM14 SND1 SNX2 SNX22 SNX29 SNX5 SORL1 SP100 SPATA13 SPIB SPN SPOCK2 SPON2 SRGN SSBP2 SSBP3 SSPN STAP1 STARD3NL STAT1 STAT4 STING1 STK10 STK17A STK4 STOM STRBP STX7 SUB1 SUN2 SYK SYNE1 SYNE2 SYNGR1 SYTL1 SYTL3 TAOK3 TAP1 TAPT1 TBC1D9 TBX21 TC2N TCF4 TCF7 TCL1A TES TEX9 TFRC TGFB1 TKT TLE1 TLE3 TM9SF3 TMA7 TMBIM6 TMEM123 TMEM154 TMEM238 TMEM50A TMSB10 TNFRSF13B TNFRSF1A TNRC6C TP53INP1 TPD52 TPI1 TPR TPST2 TRAPPC10 TRAT1 TRIM56 TSEN54 TSPAN13 TSPAN14 TSPAN32 TSPO TSTD1 TUBB TUBB4B TXK TXN TXNDC5 TYMP TYROBP UBE2I UBE2J1 UBE2N UBL5 UPP1 UQCR11 UQCRH URI1 USE1 UTRN VAMP5 VAMP8 VAV3 VIM VOPP1 VPREB3 VSIR WAC WDR1 XBP1 XCL2 YBX3 YWHAB ZAP70 ZBTB38 ZBTB7A ZCCHC7 ZDHHC21 ZEB2 ZFAND6 ZFP36L1 ZFP36L2 ZNF276 ZNF428 ZYX
Column: Table_6.xlsx-Sheet1-Table_S6_Marker_genes_of_B_cell_subsets_identified_by_scRNA-seq
Caption: 1,676 B cells based on the markers from the CellMarker database (Figures 4A–C and **Supplementary Table 6**)  Click here for additional data file

Genes (2234): AAK1 ABHD17A ABHD2 ABHD5 ABI3 ABR ABRACL ABTB1 ACAA1 ACADVL ACAP1 ACAP2 ACBD3 ACER3 ACOT9 ACOX1 ACP5 ACSL1 ACSL4 ACTB ACTG1 ACTR2 ADA2 ADAM10 ADAM15 ADAM17 ADAM19 ADAM28 ADAP1 ADAP2 ADCY7 ADD3 ADGRE2 ADGRE5 ADGRG1 ADH5 ADI1 ADISSP ADK ADPGK AFF3 AFTPH AGFG1 AGO1 AGO4 AGPAT2 AGPAT3 AGTPBP1 AGTRAP AHCYL1 AHNAK AHR AIDA AIF1 AIM2 AKAP10 AKAP13 AKNA AKR1A1 ALCAM ALDH1A1 ALDH2 ALDH3B1 ALDOA ALOX5 ALPK1 AMPD2 ANAPC11 ANAPC15 ANAPC16 ANKHD1 ANKRD12 ANKRD13A ANP32A ANP32E ANPEP ANXA1 ANXA2 ANXA2R ANXA5 ANXA6 AOAH AP1B1 AP1S2 AP2A1 AP2M1 AP2S1 AP3D1 AP5B1 APAF1 APBB1IP APLP2 APMAP APOBEC3A APOBEC3C APOBEC3G APOBR APOL6 APP APPL1 APRT AQP3 ARAP1 ARAP2 ARF3 ARF5 ARHGAP15 ARHGAP17 ARHGAP24 ARHGAP26 ARHGAP27 ARHGAP4 ARHGEF1 ARHGEF10L ARHGEF2 ARHGEF3 ARHGEF40 ARID1A ARID1B ARID3A ARID4B ARID5B ARL11 ARL4A ARL4C ARL6IP1 ARL8B ARPC1B ARPC2 ARPC3 ARPC5 ARPC5L ARRB1 ARRB2 ARRDC1 ARSD ASAH1 ASAP1 ASGR1 ASGR2 ATF6 ATG16L2 ATG3 ATG7 ATM ATOSB ATOX1 ATP11A ATP1B3 ATP2B1 ATP2B4 ATP5F1A ATP5F1B ATP5F1C ATP5F1D ATP5F1E ATP5MC2 ATP5MC3 ATP5ME ATP5MF ATP5MG ATP5MJ ATP5PB ATP5PD ATP6AP1 ATP6AP2 ATP6V0A1 ATP6V0B ATP6V0C ATP6V0D1 ATP6V0E1 ATP6V0E2 ATP6V1A ATP6V1B2 ATP6V1F ATP6V1G1 ATXN7L3B AZI2 AZIN1 B2M BACH1 BACH2 BAG6 BANK1 BASP1 BATF BAZ1A BAZ2B BCAS4 BCKDHA BCKDK BCL10 BCL11A BCL11B BCL2 BCL2A1 BCL2L11 BCL6 BCL7A BCL7C BCL9L BICD2 BID BIN1 BIRC3 BLK BLNK BLOC1S1 BLOC1S2 BLOC1S4 BLOC1S6 BLTP2 BLTP3B BLVRA BLVRB BMP2K BNIP2 BNIP3L BOD1L1 BOLA3 BRI3 BRI3BP BST1 BST2 BTG1 BTG2 BTK BTLA BTN3A1 BTN3A2 BUB3 C12orf57 C12orf75 C16orf54 C19orf38 C1orf162 C1orf56 C3AR1 C5AR1 C6orf62 C9orf72 C9orf78 CACUL1 CALCOCO2 CALHM6 CALM1 CALM2 CALML4 CALR CAMK1 CAMK1D CAMK2D CAMK4 CAMKK2 CANX CAP1 CAPG CAPN2 CAPNS1 CAPZA1 CAPZA2 CARD16 CARD6 CARD9 CARS2 CASP1 CASP4 CASP8 CAST CAT CBFA2T3 CBL CBR1 CCDC107 CCDC32 CCDC50 CCDC66 CCDC69 CCDC88A CCDC88B CCDC88C CCL4 CCL5 CCND2 CCNG2 CCNL1 CCNY CCPG1 CCR1 CCR2 CCR6 CCR7 CCSER2 CCT3 CD14 CD151 CD163 CD164 CD180 CD19 CD1D CD2 CD22 CD24 CD247 CD27 CD300A CD300E CD300LB CD300LF CD302 CD320 CD33 CD36 CD37 CD3D CD3E CD3G CD4 CD40 CD44 CD46 CD47 CD48 CD52 CD53 CD55 CD6 CD68 CD7 CD72 CD74 CD79A CD79B CD81 CD82 CD86 CD8A CD93 CD96 CD99 CDA CDC14A CDC25B CDC40 CDC42EP3 CDC42SE1 CDC42SE2 CDC50A CDK2AP1 CDK2AP2 CDV3 CEBPA CEBPB CEBPD CEBPG CELF1 CEP170 CEP350 CEP78 CEPT1 CERT1 CES1 CFAP97 CFD CFL1 CFP CHCHD10 CHCHD5 CHD1 CHD3 CHD7 CHD9 CHMP1B CHMP2A CHMP4B CHN2 CHP1 CHPT1 CHST12 CHST15 CHURC1 CIAO2A CIB1 CIITA CIMAP1B CIRBP CISD3 CKAP4 CKLF CLCN7 CLDND1 CLEC12A CLEC2B CLEC2D CLEC4A CLEC4E CLEC7A CLIC1 CLIC3 CLIP1 CLMB CLMN CLTA CLTC CMC1 CMIP CMTM6 CMTM7 CNDP2 CNIH4 CNOT6L CNPY3 CNR2 CNTLN CNTRL COBLL1 COLGALT1 COMMD6 COMMD9 COMT COPA COPB2 COPE COPS6 COQ2 CORO1A CORO1C COTL1 COX4I1 COX5A COX5B COX6B1 COX6C COX7B COX8A CPD CPEB4 CPNE5 CPPED1 CPQ CPSF2 CPVL CR1 CREB5 CREBBP CREBZF CREG1 CRIP1 CRISPLD2 CRK CRTAP CRYBG3 CSDE1 CSF1R CSF2RA CSF2RB CSF3R CSGALNACT2 CSNK1G3 CSNK2B CST3 CST7 CSTA CSTB CTBP2 CTBS CTDSP2 CTNNA1 CTNND1 CTSB CTSC CTSD CTSH CTSS CTSW CTSZ CUTA CUX1 CWF19L2 CX3CR1 CXCL16 CXCR4 CXXC5 CXorf38 CYB561A3 CYB5A CYB5R4 CYBA CYBB CYC1 CYFIP1 CYFIP2 CYLD CYP1B1 CYP27A1 CYRIA CYSLTR1 CYTH1 CYTH4 CYTIP DAD1 DAPK1 DAPP1 DAZAP2 DBNL DCAF12 DCAF7 DCK DCP2 DDAH2 DDIT4 DDT DDX21 DDX24 DDX3X DDX6 DDX60L DEF6 DEF8 DEGS1 DENND10 DENND1A DENND2D DENND3 DENND5A DGAT1 DGKA DGKZ DHRS4L2 DHRS7 DHX57 DIAPH2 DICER1 DIP2A DISC1 DMXL1 DMXL2 DNAJB12 DNAJC1 DNAJC10 DNAJC13 DNAJC15 DNAJC19 DNAJC4 DNAJC5 DNAJC7 DNMT1 DNTTIP1 DOCK2 DOCK5 DOCK8 DOK3 DOP1B DPEP2 DPYD DPYSL2 DRAM1 DRAM2 DSE DSTN DUSP1 DUSP22 DUSP23 DUSP3 DUSP6 DYNC1H1 DYNC1I2 DYNC1LI1 DYNC1LI2 DYNLL1 DYNLT1 DYRK2 E2F3 EAF2 EBF1 ECHDC1 EDEM3 EEA1 EEF1A1 EEF1B2 EEF1D EEF1G EEF2 EEIG1 EFHD2 EHBP1L1 EIF1 EIF1AY EIF2AK4 EIF2S3 EIF3A EIF3G EIF3K EIF3L EIF3M EIF4A1 EIF4A2 EIF4E2 EIF4EBP1 EIF4EBP2 EIF4G1 EIF4G2 EIF4H ELOB ELOVL5 EMB EMILIN2 ENO1 ENTPD1 ENY2 EP300 EPB41 EPB41L3 EPN1 ERCC1 ERGIC1 ERGIC2 ERGIC3 ERICH1 ERP29 ESRRA ESYT1 ESYT2 ETS1 ETS2 ETV6 EVI2A EVI2B EVI5 EVL EWSR1 EZR F13A1 F5 FAM107B FAM120A FAM3C FAM91A1 FAR1 FAU FBP1 FBXL5 FCER1G FCER2 FCGR1A FCGR2A FCGR2B FCGR3A FCGRT FCHSD2 FCMR FCN1 FCRL1 FCRL2 FCRLA FES FEZ2 FGD2 FGD4 FGD6 FGFBP2 FGL2 FGR FIBP FKBP11 FKBP15 FKBP1A FLI1 FLII FLNA FLOT2 FLT3LG FMNL1 FNDC3B FNIP2 FOLR3 FOS FOSB FOSL2 FOXN2 FOXO3 FOXP1 FPR1 FPR2 FRAT1 FRAT2 FRMD4B FRY FTH1 FTL FUCA2 FUOM FUS FYB1 FYN G3BP1 G6PD GAA GABARAP GAK GALK1 GALNT1 GALNT7 GAPDH GAPT GAS7 GASK1B GBP1 GBP2 GBP5 GCA GCC2 GDE1 GDI2 GGA2 GGA3 GIMAP1 GIMAP2 GIMAP4 GIMAP5 GIMAP6 GIMAP7 GIMAP8 GIT2 GLB1 GLIPR1 GLIPR2 GLRX GLS GLT1D1 GLTP GLUD1 GLUL GLYR1 GM2A GMFG GMIP GNA15 GNAI2 GNAI3 GNAQ GNB1 GNB2 GNB4 GNB5 GNG10 GNG2 GNG5 GNG7 GNLY GNPTAB GNS GOLPH3 GPAT3 GPBAR1 GPCPD1 GPR183 GPR65 GPX4 GRB2 GRINA GRK2 GRK3 GRN GSN GSTK1 GSTO1 GSTP1 GTF2I GTF3A GUCD1 GUK1 GYPC GZMA GZMB GZMH GZMM H1-10 H1-3 H1-4 H3-3A H4C3 HACD4 HADHA HADHB HAUS4 HAX1 HCK HCLS1 HCST HDAC9 HDDC2 HDGF HDLBP HEBP1 HEBP2 HELB HELZ HERPUD1 HEXA HEXB HHEX HIF1A HIGD2A HINT1 HIPK3 HK1 HK2 HK3 HLA-A HLA-C HLA-DMA HLA-DMB HLA-DOA HLA-DOB HLA-DPA1 HLA-DPB1 HLA-DQA1 HLA-DQA2 HLA-DQB1 HLA-DRA HLA-DRB1 HLA-DRB5 HLA-E HLA-F HM13 HMGB2 HMGN1 HMGN4 HMOX1 HMOX2 HNMT HNRNPA1 HNRNPF HNRNPH2 HNRNPM HNRNPU HOMER3 HOOK3 HOPX HPSE HRH2 HSBP1 HSD17B11 HSD17B4 HSH2D HSP90AA1 HSP90AB1 HSPA1A HSPA6 HSPA8 HSPB1 HSPE1 HVCN1 ICAM3 ID2 ID3 IDH3G IER2 IER3 IER5 IER5L IFI16 IFI30 IFI44 IFI44L IFI6 IFIT3 IFITM1 IFITM2 IFITM3 IFNAR1 IFNGR1 IFNGR2 IFT57 IGFLR1 IGSF6 IKBIP IKZF1 IKZF3 IL10RB IL13RA1 IL15 IL17RA IL18 IL1RN IL2RB IL2RG IL32 IL4R IL6R IL7R IMP3 IMPA2 IMPDH1 IMPDH2 INPP4A INPP4B INPPL1 INSR IPCEF1 IPMK IQGAP1 IQGAP2 IQSEC1 IRAG2 IRAK3 IRF2BP2 IRF3 IRF5 IRF8 IRS2 ISCU ISG15 ISG20 ITGA4 ITGA5 ITGAL ITGAM ITGAX ITGB1BP1 ITGB2 ITGB7 ITK ITM2A ITM2B ITM2C ITPK1 ITPR1 ITPRID2 ITPRIPL2 ITSN2 JAK1 JAK2 JAML JARID2 JCHAIN JDP2 JMJD1C JUN JUNB KANSL1 KAT6B KCNE3 KCNK6 KCNQ1 KCTD12 KCTD20 KDELR1 KDM1B KDM6B KDM7A KIAA0040 KIAA0232 KIAA0319L KIAA0513 KIAA0930 KIDINS220 KIF13A KIF5B KLF10 KLF2 KLF4 KLF6 KLF7 KLHL18 KLHL8 KLRB1 KLRD1 KLRF1 KLRG1 KLRK1 KMT2A KMT2C KRT10 KRTCAP2 KYNU LACTB LAIR1 LAMP2 LAMTOR1 LAMTOR2 LAMTOR4 LAMTOR5 LAP3 LAPTM4A LAPTM5 LARP4B LASP1 LAT LAT2 LBH LCK LCP1 LDHB LDLRAP1 LEF1 LEPROT LEPROTL1 LFNG LGALS1 LGALS2 LGALS3 LGALS8 LGALS9 LILRA1 LILRA2 LILRA5 LILRA6 LILRB1 LILRB2 LILRB3 LILRB4 LIMD2 LIME1 LINS1 LIPA LITAF LMBRD1 LMNB1 LMO2 LMO4 LPCAT2 LPGAT1 LPIN2 LRMDA LRP1 LRPAP1 LRRC25 LRRC58 LRRC8D LRRFIP1 LRRFIP2 LRRK2 LSM10 LSM6 LSM7 LST1 LTA4H LTAP1 LTB LTB4R LTBR LY6E LY86 LY9 LY96 LYAR LYL1 LYN LYPLA1 LYPLAL1 LYST LYZ MACF1 MACROH2A1 MAF MAFB MAFG MAL MAML3 MAN2B1 MANBA MANF MAP2K3 MAP3K1 MAP3K11 MAP3K2 MAP3K20 MAP3K3 MAP3K5 MAP4K4 MAPK1 MAPK14 MAPKAPK3 MARCKS MARCKSL1 MARCO MAT2A MATK MAVS MBD2 MBD4 MBOAT1 MBOAT7 MBP MCEMP1 MCL1 MCMBP MCOLN1 MCRIP2 MCTP1 ME2 MECP2 MED10 MED13L MEF2A MEF2C MEFV MEGF9 METRNL METTL22 METTL23 METTL8 METTL9 MFSD1 MGAT1 MGAT4A MGRN1 MGST1 MGST2 MIB2 MICAL2 MICU1 MIDN MIF MIS18BP1 MKNK2 MLKL MLLT6 MLXIP MNDA MNT MOB1A MOB1B MOB3A MOSPD2 MPEG1 MPHOSPH8 MRPL23 MRPL33 MRPS6 MS4A1 MS4A6A MS4A7 MSL1 MSL3 MSN MSRB1 MSRB2 MT-CO1 MT-CYB MT-ND1 MT-ND2 MT-ND3 MT-ND4L MT-ND6 MT2A MTARC1 MTDH MTF1 MTHFD2 MTMR11 MTMR14 MTMR3 MTMR6 MTPN MTRFR MTSS1 MTX1 MVP MX1 MX2 MXD1 MYADM MYCBP2 MYCL MYD88 MYL12A MYL12B MYL6 MYO15B MYO1F MYO1G MYO5A MYO9B MYOF MZB1 MZT2A MZT2B N4BP2L2 NAAA NACC2 NADK NAE1 NAGA NAGK NAIP NAMPT NANS NAP1L4 NAPRT NARS1 NBEAL2 NBPF14 NBPF19 NBR1 NCF1 NCF2 NCF4 NCK1 NCKAP1L NCOA2 NCOA3 NCOA4 NCOR2 NCSTN NDFIP1 NDUFA1 NDUFA11 NDUFA12 NDUFA13 NDUFA2 NDUFB1 NDUFB2 NDUFB5 NDUFB7 NDUFS6 NDUFS7 NDUFV3 NFAM1 NFE2 NFE2L2 NFIA NFIC NFKB1 NFKB2 NFKBIA NFKBIZ NGLY1 NHERF1 NHSL2 NIBAN1 NIBAN3 NICOL1 NIN NINJ1 NIPBL NIPSNAP2 NKG7 NKIRAS2 NKTR NLN NLRC4 NLRC5 NLRP1 NLRP12 NLRP3 NME2 NMI NMRK1 NOC3L NOD2 NOP10 NOP53 NOSIP NOTCH2 NPC2 NPEPL1 NPEPPS NPL NPM1 NPTN NQO2 NRBF2 NRG1 NRIP1 NRROS NT5C NUCB1 NUCB2 NUCKS1 NUCLEOLIN NUDT16 NUDT3 NUMB NUP214 NUP58 NUP88 OAF OAS1 OAZ1 OAZ2 OCIAD2 ODF2L OFD1 OGFR OGFRL1 OLIG1 OPTN ORAI2 ORAI3 ORMDL1 OS9 OSBPL10 OSBPL11 OSBPL8 OSCAR OTULINL OXA1L OXNAD1 OXR1 P2RX4 P2RX5 P2RX7 P2RY10 P2RY13 P4HB PA2G4 PABPC1 PABPC4 PADI4 PAK1 PAK2 PALM2AKAP2 PANK2 PARP1 PARP14 PARP15 PARP8 PARP9 PARVG PAWR PAX5 PAXX PBRM1 PBXIP1 PCBP1 PCBP2 PCID2 PCSK7 PDCD4 PDCD6IP PDE3B PDE4B PDE7A PDIA3 PDK4 PDLIM1 PDLIM5 PDP1 PDPK1 PDXK PEA15 PEBP1 PECAM1 PELI1 PELI2 PEPD PFDN5 PFKL PFN1 PGAM1 PGD PGK1 PGLS PHACTR1 PHC2 PHF20L1 PHF21A PHIP PHKB PHTF2 PIAS1 PICALM PID1 PIGM PIK3AP1 PIK3CB PIK3IP1 PIK3R1 PILRA PISD PITPNA PITPNC1 PJA2 PKIG PKM PKN2 PLAAT4 PLAC8 PLAGL1 PLAGL2 PLAUR PLBD1 PLCB2 PLCG2 PLD3 PLD4 PLEC PLEKHA1 PLEKHA2 PLEKHB2 PLEKHF1 PLEKHF2 PLEKHO1 PLEKHO2 PLIN3 PLP2 PLPP5 PLPPR2 PLSCR1 PLXDC2 PLXNB2 PLXNC1 PLXND1 PNISR PNOC PNPLA2 PNPLA6 POLD4 POLE4 POLK POLR1H POLR2K POLR3GL POMP POU2AF1 POU2F2 PPA1 PPDPF PPFIA1 PPIA PPIB PPIP5K2 PPM1F PPM1K PPP1CB PPP1R15A PPP1R2 PPP1R35 PPP1R9B PPP2R5C PPP3CA PPP4C PPT1 PPTC7 PRAM1 PRCP PRDM1 PRDM2 PRDX1 PRDX2 PRDX3 PRELID1 PREX1 PRF1 PRH1 PRKACA PRKACB PRKAG2 PRKAR1A PRKAR2A PRKCA PRKCB PRKCD PRKCH PRMT2 PRMT2IP PRNP PRPF38B PRPF40A PRR13 PRR14L PRR5 PRRG4 PSAP PSEN1 PSIP1 PSMA4 PSMA5 PSMA7 PSMB3 PSMB4 PSMB9 PSME1 PSTPIP1 PTAFR PTBP3 PTEN PTGDR PTK2B PTP4A2 PTPN12 PTPN22 PTPN4 PTPN6 PTPN7 PTPRA PTPRC PTPRE PTPRJ PTRHD1 PTTG1IP PUM1 PURA PXK PYCARD PYGL PYHIN1 PYURF QKI QPCT QRSL1 QSER1 QSOX1 RAB10 RAB11FIP1 RAB1A RAB27A RAB29 RAB2A RAB30 RAB31 RAB32 RAB34 RAB3D RAB5C RAB5IF RAB7A RABEP2 RAC1 RAC2 RACK1 RALB RALGAPA2 RALGPS2 RAN RAPGEF6 RARA RASA2 RASA3 RASAL3 RASGRP1 RASGRP3 RASGRP4 RASSF1 RASSF2 RASSF3 RASSF4 RB1 RB1CC1 RBL2 RBM3 RBM4 RBM47 RBM5 RBMS1 RBP7 RBPJ RCAN3 RCBTB2 RCN2 RCOR1 RCSD1 REEP3 REEP4 REEP5 REL RELL1 RELT RENBP RERE RETN REX1BD RFC1 RFLNB RGS19 RGS2 RHBDF2 RHOA RHOB RHOF RHOG RHOH RHOQ RHOT1 RIC3 RILPL2 RIN2 RIN3 RIPOR1 RNASE2 RNASE6 RNASEH2B RNASEK RNASET2 RNF125 RNF126 RNF13 RNF130 RNF135 RNF141 RNF144B RNF149 RNF167 RNF181 RNF19B RNF213 RNF216 RNF24 RNH1 RNPEP ROCK1 ROGDI RORA RP2 RPA2 RPL10 RPL10A RPL11 RPL12 RPL13 RPL13A RPL14 RPL15 RPL17 RPL18 RPL18A RPL19 RPL21 RPL22 RPL22L1 RPL23 RPL23A RPL24 RPL26 RPL27 RPL27A RPL29 RPL3 RPL30 RPL31 RPL32 RPL34 RPL35 RPL35A RPL36 RPL36A RPL36AL RPL37 RPL37A RPL38 RPL39 RPL41 RPL5 RPL6 RPL7A RPL8 RPL9 RPLP0 RPLP1 RPLP2 RPN1 RPS10 RPS11 RPS12 RPS14 RPS15 RPS15A RPS16 RPS17 RPS18 RPS19 RPS2 RPS20 RPS21 RPS23 RPS25 RPS26 RPS27 RPS27A RPS28 RPS29 RPS3 RPS3A RPS4X RPS4Y1 RPS5 RPS6 RPS6KA1 RPS6KA3 RPS6KA4 RPS7 RPS8 RPS9 RPSA RRAS RRAS2 RRBP1 RREB1 RRP12 RSBN1 RSRP1 RTN1 RTN3 RTN4 RUBCNL RUFY3 RUNX3 RWDD1 RXRA RYBP S100A10 S100A11 S100A12 S100A4 S100A6 S100A8 S100A9 S100Z S1PR1 S1PR3 S1PR4 S1PR5 SAMD3 SAMHD1 SAP30 SAR1A SARAF SAT1 SAT2 SATB1 SAV1 SBDS SBF2 SCAF11 SCAND1 SCARB2 SCIMP SCLT1 SCML4 SCO2 SCPEP1 SDCBP SDF2L1 SDHB SEC11A SEC14L1 SEC31A SEC61A1 SEC62 SECTM1 SEL1L SEL1L3 SELENOF SELENOK SELENOM SELENOW SELL SELPLG SEMA4A SEMA4B SEMA4D SEPTIN1 SEPTIN6 SEPTIN7 SERF2 SERINC1 SERP1 SERPINA1 SERPINB1 SERPINB6 SERPINB8 SESTD1 SETBP1 SETD7 SETX SF1 SF3B5 SFI1 SFPQ SFT2D2 SFXN1 SFXN5 SGK1 SGK3 SGMS2 SH2B3 SH2D1A SH3BGRL SH3BGRL3 SH3BP2 SH3BP5 SH3GLB1 SH3TC1 SH3YL1 SHFL SHKBP1 SHMT2 SHTN1 SIGIRR SIGLEC7 SIGLEC9 SINHCAF SIRPA SIRPB1 SIRPB2 SIT1 SKAP1 SKAP2 SKP1 SLC11A1 SLC12A6 SLC12A7 SLC12A9 SLC15A3 SLC16A3 SLC1A5 SLC24A4 SLC25A24 SLC25A3 SLC25A37 SLC25A45 SLC25A5 SLC25A6 SLC27A1 SLC27A3 SLC2A3 SLC2A4RG SLC2A6 SLC30A1 SLC31A1 SLC31A2 SLC35A1 SLC36A4 SLC38A1 SLC38A10 SLC38A2 SLC43A2 SLC43A3 SLC44A1 SLC66A2 SLC66A3 SLC6A6 SLC71A2 SLC7A7 SLC8A1 SLCO3A1 SLFN11 SLFN12 SLFN5 SLIRP SMAP2 SMARCB1 SMARCD3 SMC1A SMC6 SMCHD1 SMCO4 SMCR8 SMDT1 SMIM14 SMS SNAP23 SND1 SNF8 SNRNP25 SNRPD2 SNRPF SNRPN SNX1 SNX10 SNX17 SNX18 SNX2 SNX22 SNX27 SNX29 SNX3 SNX30 SOAT1 SOD1 SOD2 SORL1 SORT1 SOS2 SOX4 SP1 SP100 SP110 SP140 SP3 SPATA13 SPECC1 SPEN SPG11 SPG21 SPI1 SPIB SPIDR SPINT2 SPN SPOCK2 SPON2 SPOPL SPTAN1 SPTLC2 SPTSSA SQOR SQSTM1 SRA1 SRD5A1 SRGAP2 SRGAP2B SRGN SRP9 SRSF5 SRSF7 SS18L2 SSBP1 SSBP3 SSBP4 SSH2 SSR1 SSR2 SSR3 ST3GAL6 ST6GAL1 ST8SIA4 STAB1 STAC3 STAG2 STAP1 STARD7 STAT1 STAT2 STAT4 STAT5A STAT6 STING1 STK10 STK17A STK38L STK4 STMP1 STRBP STX10 STX11 STX12 STX3 STX6 STX7 STXBP2 SULF2 SULT1A1 SUN2 SUPT4H1 SWAP70 SYK SYNCRIP SYNE1 SYNE2 SYNE3 SYNGR2 SYNRG SYPL1 SYTL1 SYTL3 TACC1 TAF1D TALDO1 TANK TAOK1 TAP1 TASL TAX1BP1 TBC1D1 TBC1D10C TBC1D2 TBC1D22A TBC1D9 TBCC TBL1X TBXAS1 TC2N TCEA1 TCF3 TCF4 TCF7 TCF7L2 TCIRG1 TCL1A TCOF1 TECR TENT5A TERF2IP TES TESC TESPA1 TET2 TET3 TEX264 TFE3 TFEB TFEC TGFBI TGOLN2 THEM4 THEMIS2 THOC3 TIAM1 TICAM2 TIFA TIMM13 TIMM8B TIMP1 TIMP2 TIPE2 TK2 TKT TLE1 TLE3 TLE5 TLR1 TLR10 TLR2 TLR4 TLR5 TLR6 TLR7 TLR8 TM9SF2 TM9SF3 TM9SF4 TMA7 TMBIM4 TMBIM6 TMC6 TMC8 TMCO1 TMED4 TMED7 TMEM106B TMEM127 TMEM134 TMEM144 TMEM14C TMEM154 TMEM156 TMEM165 TMEM167A TMEM170B TMEM176A TMEM176B TMEM204 TMEM205 TMEM219 TMEM238 TMEM243 TMEM33 TMEM35B TMEM63A TMEM91 TMOD2 TMSB10 TMT1A TNFAIP2 TNFAIP8 TNFRSF10B TNFRSF13B TNFRSF13C TNFRSF1A TNFRSF1B TNFRSF25 TNFSF10 TNFSF13 TNFSF13B TNRC18 TNRC6C TNS3 TOLLIP TOM1 TOMM5 TOMM7 TOR3A TOR4A TPCN1 TPD52 TPD52L2 TPI1 TPM3 TPP1 TPT1 TRABD TRABD2A TRAF3IP3 TRAF5 TRAPPC10 TRAPPC5 TRAT1 TREM1 TRIM25 TRIM38 TRIM44 TRIM8 TRIO TRIOBP TRIP12 TRIQK TRMT1 TRPS1 TSEN34 TSEN54 TSPAN13 TSPAN14 TSPAN3 TSPAN4 TSPO TSTD1 TTC19 TTC39C TTC7A TTYH3 TUBA1A TUT4 TUT7 TWF2 TXK TXN TXNDC17 TXNIP TYK2 TYMP TYROBP UBA1 UBA3 UBAC1 UBB UBE2D1 UBE2D3 UBE2E2 UBE2J1 UBE2R2 UBE2W UBTF UBXN11 UCP2 ULK1 UNC119 UNC93B1 UQCR10 UQCR11 UQCRC1 UQCRC2 UQCRFS1 UQCRQ URI1 USP15 USP3 USP32 USP4 USP9Y UVRAG UXT VAMP2 VAMP3 VAMP5 VAMP8 VASP VCAN VEGFB VIM VMA21 VMP1 VNN2 VOPP1 VPREB3 VPS13C VPS29 VPS35 VSIR WAC WARS1 WAS WASF2 WASHC4 WDFY2 WDFY3 WDFY4 WDR11 WDR26 WDR83OS WNK1 WSB1 XAF1 XBP1 XRN2 YBX1 YBX3 YME1L1 YPEL2 YWHAB YWHAE YWHAG YWHAQ ZAP70 ZBED11 ZBTB20 ZBTB38 ZBTB7B ZC3HAV1 ZCCHC7 ZDHHC20 ZDHHC21 ZDHHC7 ZEB2 ZFAND5 ZFHX3 ZFP36 ZFP36L1 ZFP36L2 ZFYVE16 ZMIZ1 ZNF106 ZNF107 ZNF207 ZNF217 ZNF22 ZNF276 ZNF385A ZNF428 ZNF467 ZNF516 ZNF581 ZNF706 ZNF710 ZNF91 ZNF92 ZNG1A ZRANB2 ZSWIM6 ZYX
Column: Table_3.xlsx-Sheet1-Table_S3_Marker_genes_of_PBMC_major_cell_types_identified_by_scRNA-seq
Caption: VPREB3, and BANK1 for B cells, LST1, MNDA, FCN1, and SERPINA1 for myeloid cells (**Supplementary Table 3**)  Click here for additional data file

Paper: PMC8795627 (part 1 of 2)
